Paper: PMC10315803 (part 2 of 2)
Gene lists read by software from the paper's tables and supplementary files (Rummagene). Names were converted to human gene symbols, whatever the organism studied; row order is not kept.

Column: CAM4-12-13551-s003.xlsx-SupplementaryTable6-Unnamed_2
Caption: Tables S2‐S8  Click here for additional data file
Genes (53): DLX5 GNGT1 MSH4 TRIM31 OTUB1 ZKSCAN4 SIM2 TBX18 LSAMP ACSS3 PDXK KRABD1 PITX2 TCEA2 RBAK-RBAKDN PLA2G3 C1orf141 KRT7 NKAPL GALNT9 PCDHB1 FBXO47 PCDHB11 SLC43A3 GLI3 MEST TTC6 FOXK1 ZNF707 ASPDH GPR75 SPON2 LTB4R CHAD HAPLN1 SCG3 ZMIZ1 KCNH2 ACSF2 GAL3ST3 TFPI2 PDX1 STAT5A GLP2R CCDC166 SOCS3 AGAP1 ZSCAN1 EN1 MACROD1 MYO15B LTB4R2 TFAP2E

Column: CAM4-12-13551-s003.xlsx-SupplementaryTable6-Unnamed_3
Caption: Tables S2‐S8  Click here for additional data file
Genes (54): PCDHB11 DLX5 TRIM31 TTC6 GLP2R ACSF2 FBXO47 TFPI2 ZSCAN1 MYO15B SCG3 LTB4R2 PDX1 PDXK MSH4 RBAK-RBAKDN LSAMP LTB4R EN1 CHAD KRT7 C1orf141 ASB3 KCNH2 GNGT1 GPR75 PITX2 OTUB1 TFAP2E TCEA2 NKAPL ZMIZ1 GAL3ST3 MEST ZKSCAN4 HAPLN1 ASPDH ZNF707 PCDHB1 GALNT9 AGAP1 CCDC166 SLC43A3 FOXK1 SPON2 STAT5A PLA2G3 SOCS3 KRABD1 SIM2 TBX18 ACSS3 MACROD1 GLI3

Column: CAM4-12-13551-s003.xlsx-SupplementaryTable7-Unnamed_1
Caption: Tables S2‐S8  Click here for additional data file
Genes (1285): BTN3A3 TFCP2L1 SPAG4 EWSR1 NFS1 DDB2 DDC SERPIND1 SMAP1 BABAM2 QTRT1 WRAP53 TRIM21 NHERF4 DNMT1 ELAC2 CYP39A1 DOK4 FKTN LRRC40 CXCR4 CAMTA2 RNF19B SOD1 AIM2 ENTPD5 GYG2 ZNF672 VPS4B TMEM176A TBC1D8 ADPRM NUCB2 NCOA6 RPL30 EDN1 SCAMP2 HSPBAP1 GPNMB LRRC36 FGR AP2S1 SSR3 GMEB1 EXOSC9 CSK WDR77 NUDC KRT83 P2RY1 PLOD3 CSF3R LRP10 CRK DYRK4 AUTS2 LCP1 RNF44 DBN1 SS18L1 BLCAP MREG PCTP PABPC1 CXCL10 FECH PAF1 SEC24D GATAD1 CXCL14 KDELR1 OVOL1 EIF4EBP1 TCF7 ABHD14A AMOTL2 EDEM2 PPDPF KHDRBS3 FSCN1 ZNF45 EMC7 STAT1 PLBD1 TOP6BL IL1R2 TRIM22 ACP2 H3C2 KLRD1 SLC15A3 CREB3L1 TGFBR2 TSEN2 GPSM2 AOC1 LRRC2 CD2 SHMT2 COPS3 CEBPA PRR5L USO1 DPEP1 RAE1 COQ2 HSP90B1 DNM3 GMPPA RHBDF1 PAK6 MMS19 TAF5 PTK6 ARMCX4 PSG1 PTOV1 TXNDC9 EXOSC10 XPNPEP1 ATG101 CYP4F2 CRELD2 PIK3R3 N4BP2L2 HSDL2 TNFAIP8 SLC16A5 SMCHD1 SLC2A8 FBXL12 HOXD1 SERINC5 SDHB NOP10 UPP1 GSE1 ATP5F1B NCAPG MSH4 ITGAM TRAF3 FTSJ3 FPR3 ARF4 KRABD4 FDXR CD300A CELSR3 SATB1 BCKDK MMACHC SKIC3 ELF4 PARP2 SMAD4 TMX1 WASHC3 GABRE ADAM10 MFSD12 NRGN ARSJ IVD FCER1G ZNF189 NOL9 TSPYL4 TMEM140 POFUT1 CEACAM5 TRPC4AP GTF3A LSM14B RWDD2B KDELR3 ADGRG6 CTSW REPIN1 GINS3 PIH1D1 PRSS23 SLC25A13 TNIP3 TOGARAM1 ECHS1 ADNP STEEP1 GRM8 CTSA CDC42EP1 QSOX1 CYP4F12 TRMU GALNT1 SCO2 USP33 GLRX5 PANX1 MAPK12 NEK1 RNF114 AEN MTMR11 VSIG4 CYP27B1 MTA2 FMO4 ECI2 QPRT CEL WDR5B CTSV MRPL2 IQGAP2 GCH1 BMPR2 MT1H PIK3CD TMED10 MOCS3 PLEK2 STAP2 SLC37A1 NDUFAF1 INTS12 METTL17 FAS ISG15 MRPL40 AAR2 CXCL9 CLCN2 MUL1 SMCO4 A1CF CDK5RAP1 PDIA5 SPP1 NECAB3 SEMA5A OBI1 TYMS KNOP1 TRAPPC6A ARID3A ROBO3 SRPX2 TRPV2 MIS12 TARBP1 GNLY RPAP2 SOCS6 MTMR4 STAG2 ALAS1 IFIT3 GTF2B SRD5A3 CDC42SE1 TMEM176B IMP3 MINPP1 BRCC3 TGFBI NECAP1 SAC3D1 KLF7 ITGAE GAD1 CENPU THOC1 TRIM5 PPP1R16B AGT GPX2 SPATA2 PTGS2 GTF2F2 GSR MRPS7 PCID2 DAB2 ALOX5AP GPR35 SEC11A PIWIL2 LTN1 SRGN ASB13 NELFCD RBP1 SAYSD1 VPS37B EREG ATP6V1B2 PXMP4 GPR63 LZTS3 BAG4 MINDY1 CRYL1 HSD17B1 EOGT FHOD3 STK38 CORO1A LHFPL2 DYNC1LI2 HOXC6 PSMB5 SLAMF8 RALBP1 NUDT6 SOCS1 GDPD5 CNIH1 RPS6KB1 GUCY2C LMF2 MTCL1 PRKACB PSRC1 KRT7 BBS4 MPPE1 SIVA1 CROT SHROOM2 MUC4 EMP3 FARP1 SATB2 PSMD2 PABPC3 TRIM44 PFKFB3 PLA2G2A PLEK NDUFB11 RLF UBXN8 PLAC8 SEC63 APOE OSER1 IMPACT MEST C2orf68 COPG1 PRKCD ANKRD12 LAG3 ANKH SNRPD1 DMD SHARPIN CD7 MRPL34 MED9 SARAF GRHPR PSMD1 PRELID3B FANCG BCAS2 STX16 ACOT8 CRYZ WIF1 RTP4 TRABD WDR25 MICU1 ARFGEF1 DRAM1 SF3B5 SUPT20H CDCP1 ASS1 RARS1 CEP76 TWSG1 MRM3 RPIA TTC19 YWHAB CXXC4 PLA2R1 CYB5A CCL24 SSUH2 SH3YL1 ISG20 ATP5F1A ATP10B MOCOS RB1CC1 MTOR CTSE RAB26 UBE2C LRRC31 SLC25A22 CALR HMG20B ANKRD27 CEACAM6 UXT EIF2S2 MAEA UBE2L6 XRCC3 S100A8 PPP3R1 GLMN C1QA UBB RTF2 ENO2 ENDOG GGH SULT1B1 ETV5 APOL3 BST2 KIF11 PTPRO ZXDB SLC12A9 BASP1 ACSL5 THRAP3 FUT8 ABCB1 MCTP2 BIN1 MEX3C YTHDF1 GTF2E2 PGM3 EVI2B HSD11B1 SEPHS2 ARHGEF9 MNDA UGT8 FANCE SAMSN1 GSPT2 CTNNBL1 KLHL2 SIGIRR P4HB CEP135 TOMM34 CYP27A1 FAM3A DPY19L4 PRMT3 TBC1D4 PLOD1 IFT52 TMED7 PLEKHG6 CCDC68 VAMP5 IFIT5 P4HA1 ZWINT NCF2 TNNC2 MT1G DDX27 APOBEC1 CD48 RBPJ TSPAN13 SSR1 GRTP1 SLC2A5 GZMK HHEX EIF4A3 MMP9 AVL9 TNFRSF10B OSTF1 AP1G1 PEF1 BCAP31 GZMH CCNO RNF111 TNS3 ANG THAP1 CEP41 SLA NUFIP1 ANKS1A MKRN1 CD247 CTDP1 SOX4 ATP5F1D COL9A3 PSMG2 CDX2 TCFL5 USPL1 CD74 VIL1 DLGAP5 TSPAN31 ME2 DCK OTULINL PGRMC1 MAP2K1 C3AR1 SOD2 TENT5A AFG3L2 BNIP3L PRPF6 DPM1 ASCL2 MAP3K6 ENTPD7 PDGFRL CD52 APOLD1 JADE1 SELENBP1 MEP1A KDSR SERPINB8 NR1D2 PPFIBP2 NIPAL2 RAD51C RAMP1 TMEM243 GTF2IRD1 IFI16 H2BC8 POLR2L CNOT9 NUDT18 THEMIS2 SLC66A2 XAF1 VAV3 EFNA4 ZHX3 AFG2B MLH1 SNRK PLA2G4A GLOD4 LRRC47 PLA2G3 MPHOSPH8 RMC1 LCP2 IFRD1 PLAGL2 WARS1 ING2 USH1C MCM5 HSPA4L EPM2AIP1 HK3 ZKSCAN1 GTF2A2 FERMT1 ARPP19 FEN1 MOSPD3 PPP4R1 WDR45B GPR153 REG1B POLR3D POR GCLC ZNF217 RGS1 ADM GLS DPM3 WASF1 SDF2L1 MAPRE1 RIC8B GCHFR RRAGB PLEKHA5 DAPK2 SLC1A1 NR1I2 RIPPLY3 RFX5 CD200 ZC4H2 HOXB9 UBAC1 HPSE DDIT4 SLC39A6 FPR1 MT1E SAP30 FER MAN2A1 KPNA3 RALY OXA1L PUS7 PHYH MPDU1 CITED2 CH25H RNF128 MYO5A ANKRD46 WNT11 CHSY1 TENT5C RNF125 ROCK2 WLS SCML1 AKAP11 ZNF165 SDF4 SERPINB9 RPN2 TIMM8A MLXIPL DOCK5 WDR7 LEPROTL1 RAC2 CYTH4 KIFBP GFI1 GAPDH SDC4 EHD1 ZNF274 HCK LYN APOC1 HCLS1 SLBP OIP5 H2AJ TRIB2 MARCHF1 GPR65 ISOC1 RGS5 RGS2 MEIS2 OCRL CLPX WWC3 OXCT1 PSMC5 RPL15 ITK PROC GABRP PLCB4 NOC3L TLR1 CDK20 CENPE UAP1L1 DTL SAMD9 RPA1 TMC7 LAP3 BCL11A VIPR1 BTN3A2 RIPK1 SYT1 GSS PBK NDC1 RNF43 ECI1 ORC1 C5AR1 PKM PIBF1 NKRF BTN3A1 VNN1 GSK3B HK1 BIRC3 ARFGAP3 GALNT6 C1orf216 HERC6 HERPUD1 NUDCD3 CEP68 PPAT LINS1 SEC16A IL15 CD163 LAPTM5 CYP4F3 PMPCA SP110 REEP1 LRPAP1 PLCG1 TREM1 PHLPP1 NDEL1 C14orf93 GPN2 EIF2B2 CD72 RAB38 NIT2 MCUB BAG3 SFXN1 BBS10 CHAF1B MRPS31 ADGRE2 REG1A RHBDF2 MAPRE3 ZNF423 BCL9 FOXD1 MED12 PARP3 DNAAF11 GNL3L IL1B TIPIN CD96 RUBCNL TMEM45A CGRRF1 CHMP3 IDO1 MPI SRPK3 CAB39L ANP32E GCAT CSF1R CENPX TM4SF1 MUC1 NLRX1 RIC8A CCDC170 COQ3 MLPH POLE2 NQO2 STIL SGMS1 VCPKMT RNF113A ADAP2 TG ADGRG1 PMFBP1 FOXF1 ZBTB38 MARCKS SOWAHC KCNK1 SCAND1 C1QB CDH1 KBTBD2 HK2 UTP14A MFAP1 DHX35 PODXL ACSL1 ARMCX5 HDHD5 TFF2 NOX1 MRPL16 COXFA4L2 SERINC3 C1orf105 PSMB6 FIBP NT5DC2 NCK2 PPP2R2A SLC35H1 ARL4C PMEPA1 TSPAN4 CRCP ATPAF2 ADAR ZNF180 SP140 RAD54L MOSPD1 MMP1 ANXA10 MANBA CETN2 ARFGEF2 PLAAT4 ARNT2 ENOX2 UTP11 ZNF232 CTSL HMGN3 MFSD1 CD37 AZGP1 ACO2 BCR CASP7 AKR1A1 CD3D AKR1C3 CDHR2 GPALPP1 ELF1 LPIN1 GAS2 PLAGL1 RAB8B PAPSS1 REPS2 SERPINE2 ASPH FZD2 WDR41 SMNDC1 FOXF2 EMD COBLL1 GJB1 POLR3G NKG7 UQCC1 MAMLD1 DHX58 SNRNP40 SAV1 RPS6KA6 CXCL8 CD69 ELOVL6 BBS7 MORC4 AGL PIGZ IFIH1 LAPTM4B IHH PLEKHO2 ID1 SPHK1 APOL1 DUSP4 GYS1 DAPK1 UBR5 SLC26A3 SAP18 VAPA CTSD CDR2L CTC1 CDC16 LAGE3 CHMP7 SLC7A6 PCNT NUDT4 TGOLN2 LGALS3BP FGGY MMP12 ZNF544 F10 DEPDC5 CENPM PFKP ZSCAN5A NUP42 TM9SF4 TXLNA CLEC5A SELL PRRC1 CD53 MCAT RAP1GAP2 CD14 RALGAPB BAZ2B PRF1 DMWD OSBPL2 XPNPEP2 EIF2S1 MAGED2 EPB41L1 SLC19A3 HIF1A RBBP8 GOT1 PHB2 ATP5MJ PLK2 PGAP3 PNP TLR2 LMO4 ENGASE IRF1 SGK2 AURKAIP1 S100A9 KIF3B ZNF500 RPA4 ASTE1 SNRNP25 SACS C1orf56 PSTPIP1 TRAPPC8 UCKL1 ABAT CDC45 IRAK4 CHP2 PPP1R14D SECISBP2 GSTZ1 PSMC3IP OXR1 LFNG GBE1 COLGALT2 TSR2 ARL14 PCP4 RTRAF ZWILCH ATXN2 TMEM260 MRPS27 BTBD1 NUDT2 TREM2 SNX10 RNF144A HTRA2 ZNF573 PLAUR TLCD3A GPI SULT2B1 SLC25A11 C12orf43 MICU2 CLDN3 EVI2A NSG1 RARRES1 DIAPH2 MX1 MTARC2 FGFR4 NFKBIA MPHOSPH9 ENO1 AHSA1 TTPAL ATP9A PIAS3 EVL PRPSAP2 BMS1 SAFB2 PFAS C1QBP ELP3 INPP1 SLC35B1 EMID1 TSPAN6 DGCR8 RAB32 PLXND1 VNN2 RGS10 CYTIP ANXA2 CYP2W1 HPF1 CBR3 HOXA2 RPS27L SCFD1 TLE2 TGIF2 GARS1 CCL8 KYNU PBX1 FAM114A1 FABP6 FOXO3 CKB SLC16A4 CDC7 PIMREG ARHGAP10 BLVRA HECA KCNK5 LST1 EMC6 GALNT11 PSMA4 CDK8 PHACTR2 PDZD2 LRFN3 RNF34 IL10RA IFI35 HTATIP2 OAS2 FUZ NECAP2 SLC7A11 SLC25A28 ERGIC3 PPP1R3D EDEM1 STAU1 RAB22A ERO1A EPS8L3 MRPS2 NXPH4 GGCT PLA2G7 MCM6 NR4A2 ZNF514 NCBP3 SPAG7 OSGEP TRNAU1AP SEC24A MRGBP RASSF1 ZMYND8 TRAPPC9 RPL36AL RPRD1A TYW2 IL22RA1 REV3L NME3 ABCA3 SLC25A37 ABHD3 ZMYM2 AQP9 GUK1 ASXL1 RNMT EXO1 ASH2L GID8 TYROBP PAQR6 TPD52L2 TNFSF9 CASP6 NXPE4 TYMP SPINK1 HSD11B2 RWDD2A TMEM11 ADRM1 CPE UQCR10 CAMK1D NARS1 ARSL MYO5C FFAR2 PRPF39 OSR2 PARP12 REXO2 OCA2 PPP1R8 C8orf33 GUF1 DERL2 CSRP2 KCTD9 NXF3 ADPGK PSMA7 FCGRT NDUFC1 PMAIP1 DACH1 NFKB1 RASGRP1 BCAS3 ABCA7 GBP1 RHOF RPA2 ANO10 PDHX NUP210 BCAT1 PFN1 KLKB1 PROSER1 SECTM1 LY96 CDHR1 AOAH DOCK6 RHOH GJB5 PDE3B DONSON RIT1 EPCAM AGMAT SNX24 QPCT ITGB2 GPR143 DEPDC1 MAFB PLEKHO1 AGR2 ARHGAP19 HMGCS2 GEMIN4 TUFT1 STT3A SEMA3C ITGA5 C5orf15 RBFA NDC80 CIB1 RAP2A RNF138 SLC39A2 PLXNB2 SHPK SLC5A6 TNNT1 TK1 CPNE1 PPM1H IFT88 JUN NUBPL P3H1 DIDO1 ELAC1 JADE3 R3HCC1 NEK3 IGBP1 DPYD CXXC1 TTI1 APOBEC3G KLHL3 CDH17 UBE2M GAS2L1 MTHFD2 ZNHIT1 H2AZ1 GSTO1 RAB27B GZMA FABP1 TMEM231 CBFA2T2 TXNDC15 CALM3 PCCB TMEM131L MPP1 LAMP3 AURKB NMI INCENP CLEC2B CASP3 TNFRSF11A DARS1 AXIN1 SQOR WDR76 PCMTD2 GMEB2 MYBBP1A BLVRB UFD1 CEP192 PRMT5 IGF2R NAPG CFTR SLC6A4 GIN1 CD8A SPRYD7 KIF18A WFDC1 OGFRL1 SEMG1 JAK2 MANF CXCL13 GBP2 TTLL12 PDIA3 HSPA5 LSM8 GIMAP6 TSPO COPS4 JUP ABHD10 IL15RA HIRIP3 TLR3 MYDGF HOXB6 IFNG SLC27A2 ZNF148 SCAP BCL2A1 APOL6 ACSL6 RAI2 CNDP2 MAP2K4 LGMN

Column: CAM4-12-13551-s003.xlsx-SupplementaryTable8-Unnamed_8
Caption: Tables S2‐S8  Click here for additional data file
Genes (585): MTHFR RAG1 NDP CASP9 GTF3C5 KIF26A SH3GLB1 FOXO1 IFIT2 NDC80 ROBO1 SNTB1 ZEB1 NAT10 C7orf57 RGS16 LRRC37A2 NMUR2 DLG5 DQX1 VN1R1 NECAB3 ISG20 TGOLN2 KATNAL1 ZNF563 PLPP4 SLC1A3 LIFR UGT1A6 IPO4 CR2 CCK PRKACB IFRD1 UNC13D HECTD2 HECA CRIM1 FOXP2 XKRX KATNAL2 ZC2HC1A KCNMA1 SVOPL RNF145 BCL2L15 UBALD1 ZXDA SRPK1 MORC4 POU5F2 DRAP1 BTN3A1 FOXO6 ZNF844 ZNF878 G6PC2 PGBD5 NUPR2 SLC5A6 LGI4 PPIF EIF4A1 KLK5 LNX1 ALKAL2 TRIM29 GDPD2 SMIM30 HOXA5 ABCA10 RBFA FAM89B UGT1A7 NID1 PRAM1 DFFA CA3 BEGAIN SYTL5 XPNPEP3 DMBX1 ZNF763 NVL GPRC5B MARF1 NECAP2 NELFCD C2CD4C EFHD2 MYBBP1A LIAT1 UGT2B11 PDE5A ABHD2 UGT8 CCR9 MDN1 FUT5 UGT1A4 CHRNB1 SLC35E2B BRICD5 CFAP46 NFKBIZ TRIB2 SULT1C2 PLEKHO2 GSDMB ASAH2B SYT1 PTCH1 UNG BOP1 NCCRP1 SAMD9L LRRN4 ASB2 CHRNA5 MYBPC1 ANPEP RAPH1 ZNF253 UGT1A9 STARD7 LPL TDRD7 MPZL3 REXO2 TRIM73 CALHM2 C6orf136 CABYR COMMD7 PLA2G4C RP1L1 FFAR4 GNL3L PPAN ZNG1F MSH4 OGFOD3 ACTR10 ACSF2 LYAR GASK1B ELOVL4 THEM6 RGS14 PNMA1 REXO4 CACNG4 PPIC IL6R NDUFA3 MTSS1 PDE2A ZNF85 CAD ESRRG FKBP11 ANXA1 POGLUT3 ISCU TMEM109 ZNF737 RNF215 CALML6 NLRP2 HAP1 PLAT POLR1A SARNP SERINC5 LURAP1L IQGAP2 RPP25 MYRIP CA7 ST6GAL1 ZNF440 PLIN5 SAMD9 MAST1 DUSP1 ZNF793 UAP1L1 AADAC TSEN2 LYSMD4 IER5L RASSF9 CYB5D1 UGT1A10 ICA1 HOXC6 KMT5A CPLANE1 GCNT3 NRG4 EPHA7 IL36G TRPA1 RIMS2 FRMPD1 DYDC2 DIO1 MSH3 ADAM20 TGFBI ABLIM3 CCDC47 VNN1 RBM24 PXDC1 RGS2 CFD NUCB2 LGI3 PRSS21 TGFBR3 OVGP1 MCAM XAF1 ZBTB9 PARP8 GABARAPL1 MESP2 CLIC1 ZSCAN18 PRSS3 ISOC2 SIMC1 CST6 SLC25A25 GSTA2 ZNF790 HOXC8 PINK1 HAVCR1 CHI3L1 RUVBL1 PLBD1 SYNE4 FXYD1 CGREF1 IRF5 PON2 ZC2HC1C UGT1A1 SLC35D3 CNTN3 TEAD4 RILPL2 ZNF430 UGT1A5 MT1X SLPI CPNE7 PFAS FCRLB LY6E FGF11 SLFN13 RYR1 ZNF490 SYNGR1 SREK1IP1 HLA-C TRAF6 DNAAF5 SOX12 SNRNP27 PYGB ADGRF1 EXPH5 CPT1A ZNF492 MT1F NABP1 CKB PAQR9 ZNF628 SLC9A8 TRIM10 JAML ALPP CYP24A1 CMYA5 PRR5L TIMM9 ZNF382 TMPRSS13 ENTPD6 EREG DNLZ ARHGAP33 PRXL2C ITGBL1 CPVL CFAP73 SMOC2 ARHGAP40 PLLP CREB3L3 TMEM47 DPY19L2 OSTF1 MTUS2 ZNF433 CHIC2 IL33R SLC28A1 NR3C1 WNT10A PLXND1 ST6GAL2 FGFBP3 IMPA2 MED7 UPF3B RPS26 OXA1L DTX1 FJX1 ZNF677 LPCAT1 NOP14 ADA MRPS18B EIF5AL1 CHST11 PELP1 VGLL1 DDHD1 ZNF736 CFL2 AGMO PITPNC1 KCTD12 HPDL AXL AKR1B10 PARP14 NCBP2 ARL17B C12orf56 GSTM5 CAVIN3 RAMAC ZNF215 B3GNT5 RAET1L MESP1 DKC1 TECPR1 POLG2 UGT1A8 PIK3CB UBASH3B PYM1 USP6 ADAMTS17 SLC3A1 SMCO4 HACD1 SKP2 PDGFC CC2D1B FRRS1 FAIM BIK SAMD4A POLR3K HOXA11 CFAP97 CDYL2 CEMIP2 ADGRL1 DGKB ADGRL3 SHPRH LRFN1 ABI3BP PDK2 KCNC3 DESI1 SCGB2A1 FN3K BARX2 DSEL OXCT2 FOXC2 KLK11 ADCY9 GJA3 EFHC2 MDGA1 PRKAA2 PGM5 TMC6 FAXC RBP1 DPEP1 ARHGEF4 RRP1 ARHGDIB SLC7A8 TYSND1 SBSPON COL4A4 SLC22A5 KBTBD12 XKR9 DSE WDR20 CNNM2 WIPF1 RHBG HCFC2 SURF6 BICD1 BLMH GNS APOBEC3C FAM131A ZDHHC7 MOSPD1 TRIT1 CD177 DBNL ZNF391 MGAM CNKSR1 HOXB8 NIBAN1 MTAP DOCK10 MYLK ZNF93 PDCD11 PIGM ERCC2 ZNF486 DPH3 DUSP6 GDPD5 HECW2 FBXO10 TRIM36 ASRGL1 KLF6 NTN4 SPON1 KCNV1 SACK1A MAP3K9 HEXIM1 JMY SLC7A2 TLCD3B CLUH ABCC1 ITPR2 HMGCS2 CPEB3 CD14 RGS17 CBLB CNGA1 TLR4 METTL22 CAP1 SMIM19 CCDC97 CLIC5 CENPT FAM81A ATF3 TAF4B ZNF431 ERLN MDFIC PPP1R15A TRAK1 ADGRG5 MTTP ARL17A ERICH4 CDKN2D MAP7D3 MYCL KLHL23 DHRS9 TGFBR1 PPARGC1A PHYHD1 DDAH2 SPACA3 CSRP2 ZNF589 EBNA1BP2 C19orf67 HAS2 EMB IL12A RNF157 NUF2 PLAAT4 CDCA7L GDPD1 SNCA UNC5D TXLNG HLCS TRIM31 CITED4 KRT15 FRMD6 TM4SF18 SLITRK5 SAMD13 ZBTB46 RNF146 SERPINA3 CADM2 RSAD2 CFAP144 CALD1 IQCN CYTIP SQLE SEMA5A LASP1NB RBX1 FGF19 ZNF772 CD109 PCBP4 KLHL34 LHX4 PALM2AKAP2 RAB3B FLRT3 CADM1 MMD SUSD3 APOB SLC4A7 ZNF442 GRIN2A JOSD1 SEPHS2 DNASE1L1 TMOD4 SERINC2 RWDD3 WDR4 PTPRN2 C17orf58 SLC6A4 GCNT1 DNAJC6 SERPINA1 ATRN PAX8 SESN2 DIRAS1 CD8B IARS1 MME AKR1C2 GPR63 MAP9 FERRY3 CHST15 WDR77 UGT1A3 MEIS3 MTCL1 SYNPO HOMER2 PKHD1 YPEL5

Column: CAM4-12-13551.pdf-9-Overlapping_genes
Genes (14): KCNIP2 COL26A1 SFMBT2 CA3 RGS22 XK GJB6 PRSS50 DNAH6 LRRC4C LCLAT1 CCDC81 SERPINA5 MSH4

Column: CAM4-12-13551.pdf-10-Unnamed_5
Genes (9): KCNIP2 COL26A1 LRRC4C GJB6 SERPINA5 CCDC81 MSH4 XK LCLAT1

Column: CAM4-12-13551.pdf-14-Unnamed_5
Genes (16): FOXK1 MEST ANKMY1 PDX1 XK SIM2 EN1 SPON2 KRT7 PDXK ZSCAN1 ZMIZ1 ACSS3 SOCS3 AGAP1 GALNT9

Column: CAM4-12-13551.pdf-15-Unnamed_5
Genes (16): GLI3 PCDHB11 DLX5 GLP2R SCG3 C1orf141 STAT5A TRIM31 SLC43A3 XK LSAMP MYO15B MSH4 FBXO47 GAL3ST3 CATSPERT
